Source: Rummagene, which extracts columns of genes from supplementary tables. Genes are given as human symbols even where the study used another organism, and not in the table's order.

Genes (7): PTK2, KDM4A, PGR, PRLR, IGF1, EIF4H, PTGES
Column: ioad170.nxml-Table_1-Primer_gene_name

Genes (45): MAPK9, CDK7, SGK2, CDK14, PRKG2, MAPK1, MAPK14, CHEK1, CHEK2, ROCK2, SGK1, RPS6KA3, MAPK3, CDK2, PRKX, MAPK8, COQ8A, DAPK2, RPS6KA2, RAF1, MAPKAPK3, RPS6KA4, CDK15, PKD1, DAPK3, PAK1, RPS6KA5, PRKG1, BRAF, MAPKAPK2, MAPK10, ATR, CDKL5, MAPK7, CDK4, CDK17, CDK9, DCLK1, ARAF, ROCK1, CDK10, CDKL1, CDK3, RPS6KL1, TBK1
Column: supplemental_table_1_ioad170.xlsx-cAMP_vs_C-Unnamed_1; supplemental_table_1_ioad170.xlsx-Agle_3h_vs_cAMP-Unnamed_1

Genes (24): CHEK1, DAPK2, MAPK9, TBK1, BRAF, MAPK14, DCLK1, PKD1, RPS6KA5, CDK15, MAPKAPK2, ROCK2, PRKG1, CDK7, MAPKAPK3, ARAF, MAPK3, CDK10, PRKG2, CDK3, SGK2, CDK9, MAPK10, MAPK8
Column: supplemental_table_1_ioad170.xlsx-Mife_3h_vs_cAMP-Unnamed_1

Genes (46): RPS6KC1, MAPK14, CDK3, CHEK1, MAPKAPK3, RPS6KA3, CDK10, MAPK8, DAPK2, RPS6KA5, PKD1, MAPK3, ATR, CDKL1, SGK2, MAPK7, RPS6KL1, CDKL5, TBK1, CDK9, MAPK1, PRKX, RPS6KA4, MAPKAPK2, DAPK3, ROCK2, CDK17, COQ8A, MAPK9, RPS6KA2, CDK4, CHEK2, CDK14, BRAF, CDK2, CDK7, MAPK10, DCLK1, CDK15, RAF1, SGK1, PRKG2, PRKG1, PAK1, ARAF, ROCK1
Column: supplemental_table_1_ioad170.xlsx-Mife_6h_vs_vs_cAMP-Unnamed_1

Paper: PMC10941090
